Paper: PMC13682712
Gene lists read by software from the paper's tables and supplementary files (Rummagene). Names were converted to human gene symbols, whatever the organism studied; row order is not kept.

Column: elife-111730-supp1.docx-2-Name
Genes (9): SOX2, BCL11B, MAP2, SATB2, GFAP, SLC17A7, FOXG1, POU3F2, CUX1
